Gene lists read by software from the paper's tables and supplementary files (Rummagene). Names were converted to human gene symbols, whatever the organism studied; row order is not kept.

Genes (20): TJP3, ESR1, PATJ, AOC3, CLEC14A, VWF, RAMP3, ACKR1, TJP2, SELP, GJA4, CLDN1, EGFL7, RAMP2, ESAM, ESR2, CLDN3, MPDZ, CLDN2, TJP1
Column: jcm-15-01219.nxml-Table_2-Gene_Symbol

Genes (9): TBP, PAX5, AR, FOXP3, NFIC, STAT4, YY1, IRF2, GTF2I
Column: jcm-15-01219.nxml-Table_4-Name

Paper: PMC12898148
